Paper: PMC5517520 (part 10 of 64)
Source: Rummagene, which extracts columns of genes from supplementary tables. Genes are given as human symbols even where the study used another organism, and not in the table's order.

Column: 41598_2017_5960_MOESM5_ESM.xlsx-Supplementary_Table_5-Unnamed_38
Caption: (PKSP) search to identify novel putative substrates of these kinases. The resulting search produced 1234**5**  Supplementary Table 5
Genes (761): HOXD4, RIPK4, HHIPL2, NFE2L1, PDZD7, TSC2, RNF126, RLN1, CPAP, PPP2R5D, PKN2, IRAK1, MAK, AKAP9, UBE2E1, PALMD, PHF3, RGS12, TPST2, SRGAP3, LMTK2, CCNT2, HECW2, DOP1A, PROSER1, DNMBP, TRPV6, PPIG, GOLGA7B, SNAPC4, CDK14, SERTAD4, ADAMTS9, N4BP2, USP24, POLQ, EFCAB8, SENP1, CLASRP, MUC17, NPIPA1, E2F4, FANCD2, RSPH6A, ZCCHC8, ITPKA, BRWD3, UNC80, ADGRL3, BRD3, EPB41L2, CIP2A, ZZEF1, TENT4A, SCAF8, PDE2A, LRTM3, GBA2, GPRIN2, DBNDD2, GPC6, CENPH, TUBGCP6, GLI1, JADE3, MLLT3, JPH1, ANKRD17, MRS2, PCSK1, ESAM, REPS1, NSD1, FNIP1, NRP1, COBL, MAP4K4, CCDC186, CFAP54, NUMBL, ADGRL2, RBBP6, MUC3A, SHISA2, PCDH11X, DCAF11, PDZD9, KLHL1, MYO18A, TMEM44, PI4K2B, MCF2, KIAA0319L, RNPS1, MAGEA10, SH3PXD2A, KREMEN2, SLC26A6, LARP4B, IGLL5, MED12L, PLPP6, TUBA1A, TTC28, FBRS, BLTP1, KLHL31, MLIP, NRG2, PPRC1, CSRNP3, GPR61, NOLC1, NYNRIN, DYNC2LI1, ZFP36L2, DYNC1I1, INHA, NKTR, BCAS3, MEIOSIN, ZBTB48, REXO1, COPG1, ARID2, POM121C, SLC36A4, NR3C2, CNTNAP2, USP34, ADGRL1, SLC34A3, NKX6-1, PLEKHH2, DCLK2, VILL, ZNF687, SYNGAP1, TRPC1, PNN, UBXN2A, PALLD, WWC1, TMEM132E, TRIO, CDSN, FAM90A9, KIF1B, SASH1, MTSS2, FYCO1, NEBL, EAF2, FAM47C, MED1, GTF2IRD1, PNISR, DCAF5, GARIN1B, PAXIP1, HOOK3, TMEM40, MBTPS2, SPNS1, PACS1, ARHGAP33, BAG3, PPFIA1, PAQR8, HOMEZ, CFAP47, TRIP12, ZNF865, MUC5B, NCBP3, CBX2, LIMA1, FBH1, SHROOM3, CDKN2AIP, FSIP2, POU4F2, KMT2A, TOPORS, MCM3AP, CHCHD3, UNKL, SPATA31D4, ATXN7L1, FBXW5, BDP1, C8orf58, AMPD1, DNAJC10, NOL3, ASPH, CC2D2B, FNIP2, ZNF516, PPP2R5C, ZC3H3, CNOT11, MAP3K7, SALL2, ZNF462, TTC14, TASOR2, MAST2, MTMR1, SARM1, WDR26, PGR, NPAS1, MTMR14, NEK3, LIMK1, MYOCD, PAIP2, PCDH17, SALL1, MICAL3, UTRN, APC, SHE, AFF4, DCDC1, CATSPERD, DVL2, ATRN, PRKACB, SETD2, ESCO1, NEURL1B, CAMTA2, CIRSR, LRRC74A, ZNF324B, HDGFL2, SIPA1L1, FAM90A7, USP7, NPIPA5, ATN1, PIGL, RACGAP1, ARHGEF11, SPN, DIP2A, ZCCHC10, TNRC18, POLK, ZNF830, OVOL2, ERF, EEIG2, MAGEA2B, BHLHE22, CKAP2, PNPLA6, FAT2, FMN2, EZH1, MAGEA12, NFATC2, ARID1B, MAGI1, CPLANE1, NISCH, RNF111, NOL11, MEX3B, ZNF236, MAGEB6B, PROSER3, KBTBD6, FAM193A, NEK10, COPG2, NCKAP5, MED19, WWC3, FAM47B, ZNF331, MED13L, TLE1, PHLPP2, UNC13A, BIRC6, CUL1, BEST2, RAP1GAP, KLF4, HSPB7, FAM227B, GOLGA3, MTUS1, GARIN4, PIK3CD, TBX20, KIR2DL5B, TMPRSS13, DGKK, DENND4B, EP300, CEMIP2, SPATA31D3, FRMD4A, BRD2, PRDM9, CCDC74B, FRY, POM121, BLTP2, FRYL, RAPH1, IRF2BPL, LIG1, ZNF618, MAGEA6, RANBP10, PLK4, SMG8, MGAM2, TRIM66, SGCZ, STXBP5, ARMH4, HDAC4, ADGRG4, HIVEP3, USP31, APBB2, HECTD4, PLEC, PRIM2, MCTP1, PKHD1L1, ZNF300, ARHGAP27, U2AF2, MGA, PDZD2, ARHGEF33, RPTOR, DGKI, SYNE1, MAST4, ACIN1, DACH1, ARID4A, ELF4, C14orf119, HUWE1, PSD3, NR1D1, GRB14, CSKMT, PPHLN1, KMT5B, SHBG, CCM2L, TRIM24, SRRM2, FAM193B, KRT26, NAV3, NRXN3, PCDH11Y, ADGRA3, KCNH5, FNDC8, WNK2, GABBR2, RXRB, SPON2, AJAP1, CEP350, MAPRE2, NXF2, CERT1, PRICKLE3, DEPTOR, AFF3, BCORL1, DVL3, GDF6, SLCO4C1, UBAP1, MMP9, HNF1A, MAP3K2, KMT2E, ING3, FPGT-TNNI3K, RAD51AP1, ZBTB46, TNK2, FCHSD2, IGF1R, ZMYND8, ARHGEF26, ARID4B, SYNPO2, CHD9, PLCH1, HAUS6, RECQL4, KLHL33, ARL6IP4, JCAD, POC5, DNASE1, ZFP91, BRPF1, RAI1, CHD2, DOCK4, CAMSAP1, GREB1, OSBPL6, PLCH2, GRM5, ENSA, ANK3, AP3B2, PLXNB3, GLCCI1, PKP3, CRYBG3, PAN2, ARHGEF10, ADRA2C, DLG5, WIPF2, PDLIM2, IL9R, SCAF1, CDK17, CDK13, CREB1, MLLT10, TOGARAM2, RBM10, TSHZ3, MAGEA2, FAM90A23, RUNDC3A, RFX4, MED13, SIK2, SP1, THRAP3, ZFP37, CHN2, PLK1, INPP5J, BICRA, LOC400499, KCNS2, USP53, TUBGCP5, MYO1C, FOXF2, NAV2, RPS6KC1, KCNQ4, PTCHD3, ICA1L, CEP170B, MLLT6, C15orf62, CDC25B, GPBP1, EIF2AK3, KCNQ5, SYTL1, LRIF1, ABCC3, FCGBP, FAM90A10, MAGEC1, PRKD2, CREBBP, HEG1, MAGEA3, SPEG, OTOG, PRKACA, CHD8, PDE8A, NFE2L2, SYN2, DSCAM, CROCC, CD96, BRCA2, HECTD1, USF3, ATF1, ERICH3, ATP5MC2, CUL4B, RNF19A, SMTN, OLIG1, OR51E2, MTMR8, A2M, RASAL3, NFRKB, HIVEP2, SACK1D, PRG4, APOBEC4, DDIT4, SMG1, AMBRA1, IGLON5, CCDC33, IGSF3, HMGXB3, ZNF559-ZNF177, RBM39, ZBTB4, TRIM47, MUC16, PKD1L2, NDRG1, HOXD13, PRR13, MTF1, ITPKB, TNIK, ECT2, PLA2G4C, RNH1, TULP4, CHIC1, EDC4, POU6F2, MAGEB4, NBEA, BOD1L1, ZBBX, KBTBD7, BRDT, DYNC1I2, NRXN1, ATP10D, OSBPL10, LRRFIP2, SPACA3, VGLL2, SEMA6A, ZNF177, RLIM, MPRIP, PTOV1, TRIOBP, BMPR1A, CAPN2, ABCB7, DENND5A, ZFYVE26, RETSAT, NCKIPSD, BMX, DIP2B, GALNT8, IFNGR1, ALB, HSPA4, TNRC6B, SLC6A12, TNPO1, TCF20, GAS2L1, GRIK2, SOX4, RND2, SP4, INPP5F, TP53BP1, SYT16, NAP1L3, DDX3X, KIAA0232, SOX11, MATN3, KDM3B, FAM90A26, FGA, ROBO4, ATP5MC1, EGR1, CREM, IPO9, ATXN2L, VPS13B, SCARF2, CAMK1G, SPATA31G1, LZTS2, TNKS, RGS7BP, SHB, POLN, BCL6B, CHEK2, PCLO, VPS13D, BAHCC1, MFSD8, NRG3, PRDM2, ZNF703, KCND1, ZRANB2, NUP214, PPIE, TSGA10IP, MYO15A, FAM90A1, TAOK1, RNF212B, NEDD4, FAT3, ITIH6, OTOF, IFI30, MUC4, HEATR5B, SETD1B, NACA, PGGHG, TAB2, NUMB, JMJD6, CFAP97, OLIG2, ARAF, KIF1A, KIAA1671, RRAGD, RNF10, OTX1, UBAP2L, ARHGEF4, HELZ2, ZC3H18, SLC24A2, MTMR3, TMEM237, DDX31, DOT1L, SLC1A5, KIF5B, SLC8B1, FAM199X, SEPTIN4, TAF2, SPHKAP, CRACD, TTF2, TUBB3, KCNMA1, GDPD1, RUBCNL, KLF12, PCNX1, SHKBP1, USP30, NPY4R, GYS1, LMNB2, PLEKHG3, IRS1, SIN3B, TRIM71, ZNF324, HRNR, ASAP1, TMC7, TTC7B, UNC13B, ULK1, PAOX, KCMF1, DOCK7, FAT4, LURAP1L, RELB, CATSPERZ, POLR3F, MTERF3, ZDHHC18, PHLDB1, TTYH1, FER1L5, CENPF, ZNF385B, DDR2, TRPV5, USP54, ATXN7, MDFIC, MTNAP1, OVCH1, SYT17, FREM2, USP28, SIGLEC9, SHISA3, KIR2DL5A, BMPR1B, SHD, TAOK2, NHS, JMJD1C, FAM90A8, DAB2IP, PAPLN, COL6A3, CRTC2, BRD10, PPP2R5B, EPHB6, TNPO2, TBL3, TNRC6A, POU2F2, ACLY, CAPN8, VPS35L, PRDM6, ARFGAP2, ACSS2, MYBBP1A, RAP1GAP2, CEP41, NAF1, RALGDS, FAM90A14, TMEM200C, ZC3H13, HNRNPL, WNK4, APC2, VCF1, WNK1, MEI1, STAG3, HELZ, TBX3, SETD1A, WWC2, TNNI3K, EPS8L2, MUC3B, RNF157, NAA30

Column: 41598_2017_5960_MOESM5_ESM.xlsx-Supplementary_Table_5-Unnamed_39
Caption: (PKSP) search to identify novel putative substrates of these kinases. The resulting search produced 1234**5**  Supplementary Table 5
Genes (693): ATXN7L1, PLEKHG4, TEF, COPS4, VPS13B, SH3RF3, SYTL2, PHLDB1, SEC23IP, CCNT2, EDC4, CLASP2, DUSP7, SCN1A, FAM133A, CAMSAP2, TPP1, KLK2, NME4, PCDHB7, PCM1, RBMY1E, FAM227B, PDZD7, DNER, PCDHB14, GRIK2, PHC3, TENM4, TRIP12, LRBA, SMG9, BRD2, SREBF2, MAP3K5, PDIK1L, SHE, GPR19, NELL2, EMID1, POU6F1, MACF1, PCDHB9, FRMD4B, ZMYM6, BRD10, NAF1, SEC14L1, CAMK1G, GTF2H1, ADSS1, DACT2, ADAP1, NFE2L1, DMAP1, SIPA1L1, MEX3A, BPIFB2, KRTAP4-2, PHKG2, PCDHB2, CAMSAP3, ARL6IP4, CEP126, TPR, JAG2, NR1D2, FBRS, BACE1, IRX2, ADGRG4, TNFSF12, FHDC1, LIG3, ZSWIM8, MUC12, NOMO3, KRTAP5-2, LURAP1L, FRAS1, ATN1, ARID3B, CAMK4, TRIM67, MEF2A, PRR23A, ABCC3, WT1, ZNF549, DENND4B, KATNIP, SP4, APOL4, FGFR4, NPAS3, PLPPR3, ZNF451, BAG3, PHKG1, SUGP2, XPO4, ARHGEF6, PTOV1, OLIG2, ABCC8, INTU, GDF6, SRGAP3, ZNF865, PIGV, MAGI3, BCL6B, KLF12, MLH1, POU4F2, GREB1, CACNA2D1, WASHC3, PC, IRX6, PHKA2, MUC5AC, UNC5B, ADGRV1, ARID4B, HOXD4, ZC3H3, NEDD4, HADH, CASP8AP2, IDNK, OTX1, BRWD1, FBLN2, CRTC2, LOC100996750, EHMT1, RPH3A, ZBTB7B, RIOK2, RNF126, HSPB7, BAHCC1, BSDC1, RNF111, MEIOSIN, LZTS2, PCDHB12, VPS37A, EMSY, RACGAP1, SLFN14, PHF3, SEMA6B, RLIM, GRAMD1B, KRTAP5-3, TSHZ3, GAS2L1, GPR6, KRTAP10-2, PHLPP2, SACK1D, OR14C36, AJAP1, NFAT5, AFF3, BRSK2, VPS35L, SLC1A3, GLCCI1, FAM133B, RNF103, RBMY1A1, PNCK, LRRK1, NFKBIZ, PPP4R1, MED29, PHIP, MICAL2, CAMK1, RPAP2, PGR, TUT4, DACH1, SYNE1, SPHKAP, MLLT3, KRTAP10-10, KLF4, NUDT17, POU6F2, TMEM40, CNKSR1, UQCC5, RASSF10, JARID2, C11orf16, ZFYVE28, REV3L, PTGER1, ZNF385C, NBEA, ACP1, CBX2, BRD4, NACA2, PKMYT1, FOXK1, KRTAP4-8, CDC42BPA, NARS1, ULK2, SLC1A6, GPR12, ITGB4, MCC, MPRIP, CFAP97, KRTAP4-1, CFAP54, SATB2, RBMY1B, CALCRL, EIF2S3B, VASH2, ADGRA2, ARHGAP33, ZRANB1, MBTPS2, ZNF703, ROBO3, PCDHB6, PROSER1, KRTAP5-1, PCDHB13, LPA, CLMB, KIAA0232, GCN1, NPAS1, RIT1, TENT4A, FCHSD2, TNFRSF6B, MED1, SUPV3L1, DGKZ, POU2F2, PNN, YY2, RBMY1F, NAV3, FRMPD1, ASAP3, HEATR3, MUC20, TFE3, GGA1, CAMTA2, RTTN, KRTAP4-3, EIF4G3, ZFYVE9, NLRC3, PCDHB4, LRRC3B, C17orf78, GMEB2, EPAS1, RNF213, ANKMY1, SMOX, TNIK, ATAD5, SCAF1, SKA2, BMP3, SALL1, ZCCHC18, PCDHB15, FBXO41, HEG1, FOXC2, CHAF1A, STIM1, RNF10, RABEP1, BAZ2B, PRDM2, ERF, NR4A1, R3HDM1, MTUS1, PKD1L1, LY6E, ANKRD12, PCDHB8, LRP4, PRSS12, PRKAA1, USP30, KIF23, LRIF1, RGS9, MGA, PCDHB11, SERTAD4, CAMK1D, CIC, DESI2, IRF2BPL, LSG1, SLC4A2, NEURL1B, NHS, NOMO2, SHB, PCDHB5, ZBTB4, RAPGEF6, HECW1, ATXN7, SETD1B, TCERG1, DYRK1A, EPB41L1, IL4I1, PFAS, DBN1, NOLC1, KRT75, ATRN, DICER1, KRTAP5-11, C2orf78, SOX4, TIMM8A, TTN, SEC24C, EMD, OSBPL10, PLPP6, ATG2A, TMCC1, HOXD1, KRTAP4-7, MAGEA10, NR1D1, CLIP1, HOXA10, TUBGCP3, RTN4, JMJD6, ZBTB21, CIAO1, RBM20, PAX8, CTRL, ARFGEF3, GOLGA7B, ROBO2, IQSEC2, SRRM2, NPAS2, MAPKBP1, NOMO1, MFAP2, GJB1, RBSN, CCDC6, KLHL1, KRTAP5-6, SYCP2, TRAPPC8, BRSK1, LTA4H, C16orf90, SLC75A1, CSRNP1, ADD2, CEP68, FTCD, PKD1L2, EPB41L2, HERC1, ARHGEF10, KRTAP5-7, BNC1, PPRC1, OSR2, NAV1, BHLHE22, FAM171B, NKX3-2, REXO1, DIP2B, NKX6-1, EPHB6, TASOR2, CUL4B, MBD6, FPR2, TMEM71, CLEC16A, RGS3, KRT78, CAD, ADAMTSL4, CCDC180, HSFY1, IDUA, SYTL1, KRTAP4-4, CHIC1, PEX12, TTC21A, TBC1D17, ACKR5, OR10K2, PRG4, SUB1, CLK2, PRICKLE1, MAPK15, GJA5, MLLT6, BRD3, ATRIP, MRPS11, SETD1A, BRPF1, CORO1A, ETFA, MAGEC1, PEX7, PRICKLE3, CTBP2, NCOR2, CUX2, NAP1L3, KBTBD2, CC2D2A, USP21, PDPK1, SIK1, NRG3, ELOA, FAM185A, TSC22D1, NOL4, SOX11, PPFIBP2, LRP2, ABCC1, FOXF2, KRTAP4-12, FCGBP, WDFY3, PRKD2, HECTD4, NKTR, LAMC2, MMAB, CYSRT1, KDM6B, GAREM1, CCDC9B, NHSL1, FAM90A22, FKBP15, AFF1, PRR13, SLC25A10, UNKL, GOLGA8B, PCDHB3, UBE2E1, BRAT1, COL4A3, INSYN1, PRR23C, DOCK2, ABCB9, LOC102724428, IGF2R, AFF4, JCAD, NYAP2, SALL2, GPR25, SEZ6L2, NCOA3, RNF150, EIF2S3, DCTN1, NRG2, DYNLRB1, CD101, FAM193B, ING3, SP8, OSER1, PNISR, ANK2, SPATA33, SH3PXD2A, MLLT10, WDR62, DEPTOR, INO80, SIRT1, MAP3K7, CHD9, ADAMTS9, AFF2, KRTAP4-6, OR5D14, ZCCHC10, DCAF5, PER2, GTF2IRD1, AUTS2, DSCAML1, PCDHB10, ZBTB17, RAI1, BRDT, DSN1, GHR, ARPP21, SYN2, FRYL, KCNH8, TRAPPC10, NUP214, WBP1, GTF3A, SRRM1, ANLN, TNRC18, EFCAB8, NXPH3, UNC13B, TMEM201, RBMY1C, PDE11A, REEP1, NPAP1, PDGFRA, ENTREP2, PDZD2, GNL1, YY1AP1, LAMP3, GPAT2, DCDC1, RNFT2, ZNF648, YEATS2, CIDEC, CRELD2, SUOX, UBTF, PWWP2B, HLX, MEF2C, CHD8, CACNA2D2, UTP4, CTTNBP2, ABI2, PAN3, MUC4, ADAM12, ZFP36L2, HMCN1, SPEG, KCNMA1, CHEK1, PKHD1L1, KRTAP5-8, LMTK3, CCDC61, FHOD3, NPHP4, FNIP2, ACIN1, KCNH2, EAF1, NUFIP2, MUC5B, CIRSR, ZC3H18, E2F4, CACNA1S, HDGFL2, KMT2A, PDLIM5, CDK13, USP24, TLE1, HMCN2, GLI1, CSPG4, HCFC2, PCDHB16, NCKAP5, BICRA, OBSCN, NEUROG1, KRTAP10-5, SEC24B, CLOCK, KRT40, MUC16, ARID1A, ZBTB3, SCN7A, OVCH1, POLD1, BLTP1, LRIG1, VAX2, NINL, SEPHS2, INTS12, SNAPC4, MARK1, MEX3B, NACA, TACC2, CLASRP, KRTAP5-10, SMARCAL1, CWC22, MUC1, EIF3B, MAST4, TMEM39A, RNPS1, KRTAP4-9, PRDM6, BICDL2, CACNA1H, DSCAM, TMEM121B, TTC14, NUP160, COL4A5, COL4A1, RBM15, VPS18, PCNX3, KRTAP5-4, FOS, RASGEF1C, SEC16A, SLC13A5, KRT34, HIC1, PALD1, NR3C2, MYO18A, TCF20, SOCS7, FAM199X, DSG3, AJUBA, ECM2, RC3H2, RNF103-CHMP3, APC2, PSTPIP1, DENND4C, RANBP10, KRTAP10-1, PCDHGA11, CCDC197, TRMT44, AHDC1, EVX2, ZNF365, PRKAA2, CCDC39, RBMY1D, MKI67, SSUH2, CSRNP2, DISP2, ANAPC16, PPIG

Column: 41598_2017_5960_MOESM5_ESM.xlsx-Supplementary_Table_5-Unnamed_40
Caption: (PKSP) search to identify novel putative substrates of these kinases. The resulting search produced 1234**5**  Supplementary Table 5
Genes (288): RB1CC1, AFF3, NACC1, TMEM245, LSM14B, IRS2, ATMIN, CASP8AP2, SHE, SPTY2D1, PDZD7, MAGEC2, TNIP1, ERF, NRXN2, PPP2R3A, SRGAP1, DCC, FNIP1, PLEKHB2, ZFAND6, DOP1B, SEC23IP, NR4A1, CLIP1, FCHO1, CRISP3, USH2A, MBD5, KDM6A, GRAMD1A, ZBTB17, NEK4, KANSL3, LILRB3, DOT1L, PLEKHG4B, ARSB, ATP12A, FER1L5, PPP1R35, CRAMP1, SNAPC4, LCE2B, PBX2, PARM1, ZFP36L2, OVCH2, SATB2, DNAJC4, HERC1, RUNX1T1, DENND1C, MUC6, CPLANE1, EFCAB8, BMAL1, CDT1, TGFB1I1, MLPH, CCDC85A, POLQ, BRAP, NBPF14, TJAP1, CX3CL1, DHX34, RAB11FIP4, SIGIRR, ABHD8, PERM1, SYNE1, SELENOV, GLI2, AKAP9, HERC2, PRKAG3, NR3C2, BTBD9, ACD, TTC13, AMBRA1, MEX3B, SYNJ1, SPMAP2L, KIAA1671, RP1, BACH1, TSHZ1, KCNC4, ARMC6, LIPF, NBPF20, BTBD17, CDK13, SSTR1, RNF166, DDB1, RPS6KA1, OTX1, NBPF12, PTPRN2, IRAK2, DPP3, PAPPA2, KMT2A, MUC17, ERCC6L2, ATP1A4, CPEB4, ZCCHC2, TREX1, GARIN5B, PPP1R2C, ZCCHC12, CHRNA10, MMP19, SPG7, LCE5A, ZCCHC8, TANC2, CHRNA4, FAM131C, PLEKHO2, FAM199X, PLEKHA2, ETV4, WDR33, PRDM14, TBXT, BSDC1, IGFN1, TG, RPAP1, VASH2, ZCCHC18, NUB1, EHMT1, PRKAA2, LRP1, ZNF467, PRICKLE3, HMBOX1, RAP1GAP, COP1, DACH2, HOXA3, MAGED4B, MTSS2, PRRT4, MAST2, ZBTB1, SPATA33, ABAT, LCE3C, PRKAA1, INA, MTF1, PKHD1L1, SOCS3, LCE2A, ELF1, CEP126, TBX4, NBPF9, ZNF517, USP24, SCAF1, IL15RA, PCLO, SLC12A5, NBPF26, MAST4, PCNX1, GPS1, WDR5, TOB1, VWA3B, DEFA5, CUL7, LAG3, AJUBA, HDAC9, ANKRD11, NFE2L1, DACH1, RGL3, FAM114A1, RAPGEF2, HAVCR1, SLC4A3, METTL3, ATP1A3, DOP1A, CARMIL2, PRMT2IP, RUSC2, KLF16, MAGEE1, ATP1A2, FRMD5, PLCB3, CHRDL2, MICALL2, ATP4A, SPECC1, TSC22D1, UBAP2, PPP1R15A, LCE2C, ZDHHC8, PAGR1, MEIOSIN, ZNF264, SALL2, MIDN, KANSL2, PAOX, MAML2, CAMSAP3, MAP1A, MSGN1, XRCC1, LRRC14, WNK2, WIPF2, PAF1, TAF6, ZNF787, FGFR3, CACTIN, GGA1, GAD1, NCAM1, MBOAT7, ZNF532, ZNF318, SUPT7L, RAB11FIP1, NEUROG2, SRGAP3, HSFY1, DRP2, SLC7A4, GDF10, SEC16A, AFF1, RASGEF1C, MAST1, ULK1, PLEKHA4, CTTNBP2NL, SEBOX, TRPC1, FAM120C, CACNA1A, ZFYVE26, CD96, PACSIN1, ATP1A1, LCE2D, MAGED4, PDZD8, REV3L, PRDM2, NBPF10, USP4, LILRA6, TRIM11, DGKZ, MED1, CHTF18, C4orf46, UNKL, ROBO1, NPAT, CDCA3, CEP152, CIC, NAV2, CAMKK2, ZNF804B, MCTP1, KLF5, TNS1, MED16, USP31, HOXB3

Column: 41598_2017_5960_MOESM5_ESM.xlsx-Supplementary_Table_5-Unnamed_41
Caption: (PKSP) search to identify novel putative substrates of these kinases. The resulting search produced 1234**5**  Supplementary Table 5
Genes (57): IL4R, KIF11, BBS7, USP36, CCDC80, SATB2, AEBP2, PIP5K1C, HUWE1, CASK, NCOA6, TDRP, TMEM87A, FAM217A, MAST2, CDK5RAP2, EVL, SENP5, MAST4, UBE4B, SHE, MEX3B, DOCK4, CDC42EP4, KLF16, KCNMA1, TDRD1, PHF6, HIPK1, CFAP100, RTN4RL1, SNCAIP, ATAD5, MUC16, GPS1, LTN1, GAB3, DPY19L4, ZNF451, NFE2L1, ATXN7L2, MPDZ, DNAH12, BRD4, NRXN1, NR4A1, TRPC1, DOP1B, AFG2A, RALGAPA2, IQSEC2, LONRF2, BCL7A, MROH5, RTN4, TET2, C22orf31

Column: 41598_2017_5960_MOESM5_ESM.xlsx-Supplementary_Table_5-Unnamed_42
Caption: (PKSP) search to identify novel putative substrates of these kinases. The resulting search produced 1234**5**  Supplementary Table 5
Genes (1184): TRIM44, GPATCH1, YIPF3, CHIC1, PTPRN2, HEATR1, PLEKHG4B, TSSK1B, NRDE2, FRY, MAP3K5, DIP2A, NPAS3, FOXF2, MAGEB6B, IRS1, DCAF13, RNF20, PLEKHH2, PEX1, NPHP1, MYO18A, LRFN2, FAM169A, E2F8, SOX15, GOLGA6A, GPR179, ZNF414, TLE4, NCOA7, GOLGA6C, SGCZ, TANC1, GPR152, SMTN, KRI1, CLASRP, AMER2, CFAP97, RMDN2, SURF2, NVL, PDZD2, NSUN4, SHISA2, LRIG2, IFT38, PKD1L1, INSYN1, ZNF358, KCMF1, WDR44, PRR13, SPEN, ZBTB4, FGFR3, NAV3, KLF6, TNR, MYH10, LURAP1L, ARHGAP39, SOCS1, RFWD3, NEDD4, RP1, MIA3, REC8, PHF2, MLLT3, ZFPM2, TAB2, TTBK2, RSRC1, TTF2, ZMYM4, ANKRD17, CRB3, LMX1A, MEPE, KLHL1, FXR2, FAT4, MUC5B, CCDC97, RD3L, RELCH, RABL6, EIF4G2, LRRD1, UBTF, BMS1, USP4, ANKRD35, CHML, PKP3, GPN1, USP9X, DCAF8, ZC3H3, DCAF5, CMYA5, CELF3, USP42, DGKZ, LTN1, NOLC1, ZNF30, CDCA7L, FAM90A14, NHSL3, TBC1D32, RIF1, NUFIP2, PPP1R14C, HSPB7, ATP6AP1, BSCL2, POGZ, KLF4, DDIT3, ACBD5, SOX4, DYRK1A, C2orf76, PTCD3, ZBTB34, NPAS2, EDC4, ENGASE, UNC13D, NAV2, ING3, C7orf25, TENM4, TBX18, GLI3, RYR3, LIPE, MGARP, EPB41L1, MDM2, ZCCHC10, CRLF3, GRAMD1B, TXNDC2, PPRC1, N4BP3, ABCC3, MPDZ, ATRX, CCDC92, ADGRA2, PACS1, LMTK3, RAB24, PPP6R2, BDP1, CDC25B, CAMTA2, DUSP7, RANBP10, RBBP6, MAGEA10, SUPT6H, UNC13C, IGF1R, CD81, CCDC6, TJP1, C11orf96, PSME3IP1, TTLL8, TNRC6A, SKIDA1, OXSR1, FAM227B, CENPB, PTPRZ1, THRA, NAV1, ZSWIM5, PHLDB3, SRRT, PML, VRK3, GORASP2, NCAPD2, DOK7, SCHIP1, DIP2B, HRH3, TAF1L, BRD2, ASB12, SLC35A5, PPP6R3, POU3F3, KIDINS220, ZNF503, DLC1, SPATA31H1, ACAP3, SCIN, CARF, BATF, HEG1, RRP1B, CLASP2, KBTBD7, CHEK2, SETD2, BBX, BOD1L1, RBM20, TTC29, PHLDB1, JPH3, SRRM4, FLG, LRRC26, KDM4C, MED1, DENND4C, CDS2, CDH22, FRMD4A, PGBD3, PLEKHG1, GAS2L1, LRRC43, RNPS1, TP53BP1, IRS2, MAGEA6, GPC6, TPBG, PPP1R13L, DNMBP, C1orf52, ANKRD36C, CYLC1, CALCOCO1, MYO18B, PRRT3, MED26, BCL6B, ANKS3, RALBP1, GPD1L, ADNP, CEP89, CIRSR, DBNDD2, SSH1, CBX5, SCAF1, TMEM131L, RNF126, NAF1, ADGB, ARID1A, TTC3, INPP5J, ODAD3, SATB2, MASP2, FBXL19, HECW1, KCNK12, FAM149A, UBAP2L, HOMEZ, MICALL2, RALGAPA2, ALK, PPIP5K1, NFIX, STAG2, TTLL5, HMGA2, SOWAHB, MYPN, RNF10, AFF3, SPPL2B, SASH1, MICALL1, SH2D5, EYS, ZC3H18, TJAP1, RAB33B, KLC2, DZIP1, ZNF202, TEX15, CRY2, ABTB2, NRG2, PDE4D, ZSCAN20, ASXL1, PAXIP1, DACT3, CD44, CELF1, GOLGA7B, FAM133B, MAP3K1, RPS28, CPEB1, FASTK, SIPA1L1, XPO4, REXO1, ARL6IP4, RALGDS, CIC, PCIF1, CWC22, MLLT6, DOCK7, DLG5, TCTN3, SYT6, GTF2F1, BPTF, GNAS, DYNC2I1, LRRIQ1, ENTREP3, KIF21B, WNK1, HDAC7, LRP3, PCDH11Y, SLX4, BCAR3, C12orf43, CRAMP1, EN2, BRD3, TP53I13, MKX, ARHGEF33, TENT4A, FAM110B, TBC1D1, ZSWIM8, DLX2, PNPLA3, FAM90A10, ARHGAP33, PTAR1, BEND4, EVL, PI4KB, EAF1, IRF2BPL, ZNF652, PHF14, MED12L, EIF3C, CTXN3, TOPORS, AFDN, ACTL9, RUSC2, MAST4, CYP4F3, SOX1, MAP1A, C17orf75, RICTOR, NKX6-1, ATN1, SMC1A, RNF19B, SMG9, DAGLA, C2CD5, SLC4A9, UTRN, JMJD6, OBSCN, PHLPP2, CLK2, TTC28, GOLGA5, OC90, TNRC6C, BCOR, KIF16B, TENM2, DACH1, GOLGA6B, POU2F2, TNRC18, AUTS2, MLKL, FAM90A7, NFE2L1, MAP3K10, CCNT1, SOCS7, NFATC3, DDX54, GOLGA6D, NLRP4, ZGPAT, KCNC1, E2F4, TCF7L1, AGBL5, CHM, NUTM1, RASIP1, SRCAP, CELF5, MAGEA3, SHH, CBX2, BAZ2B, KANK1, BHLHE22, MUC6, SLC5A8, PRICKLE3, GLCCI1, EVX1, SYNE1, PDPK1, HIRIP3, ARMCX2, ANKRD11, EBNA1BP2, MZF1, ICAM5, WNK2, UBE3C, TRMU, ARHGEF4, CDADC1, TDP1, BAHCC1, ERICH2, FAM90A23, OR10A4, UBQLNL, CROCC, HECTD4, TACC1, SH3BP2, BRSK1, IFFO1, CHD1L, GORASP1, ATAD2B, NFKB2, CACNA1C, BSN, KMT5B, XAF1, EGFLAM, AAK1, PPP1R12A, MIS18BP1, KRT16, PLEKHG3, ZCCHC2, ANKS4B, PIK3C2A, INTS1, NIPBL, BCAN, FHDC1, MIDEAS, PPP1R12B, NOL12, TMEM201, NFKBIB, ZC3H11A, TTC16, FRMD6, SMTNL2, REV3L, NEMP1, TFAP4, RAD54B, SLC9A5, SNAPC1, TDRD6, HELZ, HECTD1, XIAP, ANKRD12, PEX14, CACNA1I, SERTAD4, IL4I1, EPHB6, SHANK3, BRD4, POU3F1, UBR4, ARFGEF3, ZNFX1, CMSS1, CALCA, IQSEC3, BRDT, DMP1, PRR14L, SH2B2, TAB1, RLIM, FAM133A, NRK, CASS4, ANKLE1, RAPGEF6, HIVEP3, HDGFL2, MBTPS2, DCAF8L1, OGFR, SP100, INO80, TMEM40, KAT6A, MPRIP, MICAL2, PDZD9, TAF1, NGRN, CAMTA1, OTX1, CDSN, TMEM255B, ARHGAP4, SREBF2, INSM2, HP1BP3, NFRKB, TASOR2, TRANK1, ZBED1, ZBTB22, C9, SRF, ARHGEF10, CDK13, TRIL, UTP25, CD2BP2, CLSPN, SENP6, KIAA2012, SYN2, SAMD11, TRIM67, MYF5, POLQ, FAM90A9, PRRC2A, MSH3, NOL8, IFT80, HOXC12, CDKN2AIP, POU3F4, MYOCD, FTSJ3, SYBU, SENP1, ABCC8, MAPK9, IFT122, TTLL7, SPINK5, ESYT2, CARD8, SPTBN5, KMT2A, ESPN, MAP3K21, MAST2, MADD, IRS4, SAFB, FREM2, SHE, KANK3, AJAP1, PTPN13, DSPP, SIPA1L3, EIF3CL, CTR9, SCN1A, PHACTR4, SH3PXD2A, TERF2, UNC13A, SNX1, MAK16, R3HDM1, DHX57, RNF146, PPP1R37, RIMS2, TMCC2, SUPT20H, CAP2, KRT14, MBOAT2, PHAX, PTPRO, C1QTNF12, CHD2, HELT, MYO10, CFAP44, CCNT2, MYC, RTF1, NOL10, RNF216, GAREM1, SMG7, CWF19L2, CACNA1H, ADGRV1, PRDM2, BICRA, USP24, SCN4A, ITGA8, FAM90A26, NEURL1B, AHDC1, CLCN3, ADRM1, KCTD16, REEP1, NHSL1, NOSTRIN, PCDH11X, HOXD4, ERCC5, SPANXN3, ZNF775, PTGER3, SRSF4, DNAI3, MNT, PNN, IQSEC2, SNAPC3, DDX10, CD160, FNIP1, LY75, DHX37, AMPH, CTDP1, C2orf68, PALLD, STRN4, ZNF536, CXXC4, SNCAIP, PSD2, CLMP, ZNF385B, MAMDC2, CEP295, FOXC1, FCHO2, MAGEB16, VSX1, AEBP2, FLG2, ANK3, TRIP12, SNAPC4, PHF20L1, RYR1, CNKSR1, KRT8, PPP1R15A, FOXP1, TTC14, GOLGA1, LY6G6D, KIF17, CALCRL, AMBRA1, PRG4, DDX20, MERTK, THBS3, DCST2, MAP1B, PSKH2, DNAJC14, GPR156, TONSL, MED4, MYT1, EVA1A, SYNM, MUC19, AP3B1, IL16, NEXN, SCAP, GLIPR2, MAGEA12, BLTP3B, NT5C1B, WDR76, UNC80, HOXD13, ZNF703, AR, MPHOSPH9, ZFTA, FAXC, BRWD1, DNAAF8, CELSR1, SUCO, SERINC3, GPALPP1, NCOR1, NOL4L, ACIN1, PDE4DIP, AVEN, KLHDC4, STON2, FBRS, SPIRE1, KRT19, TCOF1, PRICKLE1, PER3, RP9, TSSC4, GTF2IRD1, ARHGAP42, FIP1L1, PHC2, TBC1D4, LYAR, VCAN, MAGEB6, HNRNPLL, DMKN, AFF4, CFAP100, BRPF1, KANK2, ZC3HC1, SRRM2, DROSHA, CHD6, CIART, SCN9A, NKAP, POLM, GTF2E2, RAI1, WNK4, MTERF4, NPAS1, SMG1, ZNRF3, SETDB1, CRTC2, HERC1, MCM3, KDM4B, TMEM71, ALMS1, CACTIN, HLX, CADPS2, CELF6, HIPK2, MCF2L, EP400, VPS18, HIF1A, TRIM37, UCHL3, CUX2, MAP3K7, FAM90A22, WDR43, BIN2, HAX1, TRIO, KDM6B, PCLO, PNISR, EZH2, DENND2B, ARID3B, EPPK1, SDAD1, ZNF653, RANBP2, VRK2, CCDC191, FAM199X, TMEM150A, FAM171A2, LMTK1, GGN, ZCCHC17, FRYL, MLH1, USP34, C2CD2, EAF2, HCFC2, PIMREG, SLC36A2, OSBPL8, PRDM4, DLL1, SPANXN2, PCNX1, PPIG, NRP1, TRIM71, EZH1, MARK3, LOXHD1, MEIOSIN, CATSPERQ, AFF1, MSANTD2, CENPT, RPAP3, BTNL3, NAP1L3, SF3B2, BRWD3, SP4, LRRC41, CCDC82, HNF1A, PHIP, HIPK1, SPRED3, KIF21A, RB1CC1, ZFC3H1, UBE2E1, ARHGAP11A, MAGEC3, SUDS3, CUL4B, IRAG1, RBM28, TEX2, KIAA1614, FAM221B, CSN2, PLXNB3, HUWE1, CFAP54, MAGEB17, IWS1, ATP6V0E2, PEX13, CHD4, PAN3, FLT3, SRL, OSBPL5, ALPK1, HOXA3, HEATR5B, IGFN1, PCCA, TBX3, GATD1, SPHK2, SYNDIG1L, AKAP7, TNFRSF10D, NACAD, RPH3AL, TECPR2, ASXL3, HOXA11, SLC5A5, ARID4B, SPHKAP, FAM90A1, CHAF1A, KLF12, NUCLEOLIN, CEP95, BLTP1, CHD1, WWC1, USP31, ZC3H4, PHF8, PIK3R5, SEC14L1, ZNF550, CXorf66, TIAM2, MCM2, ZBTB42, VPS35L, PLEKHA7, OLIG2, UBXN7, SLC5A12, POU4F2, CHD9, NFXL1, RIN1, SPAG8, ASTN2, MICAL1, SHANK1, PRPH2, NR1D1, UBAP2, MAP4, TMEM39B, SLC13A2, CDC40, MUC16, OSBPL6, KIF2C, MTSS2, OSBPL1A, ATXN7L1, FLACC1, BYSL, ZNF277, PRRC2B, STK26, CRY1, TACC2, TMEM169, POU3F2, CLASP1, OSBPL11, FBXO10, SRRM1, SPEG, CACNA1B, SHQ1, PRDM6, APC, ODAD1, FAM90A8, PRB4, HMX3, SOWAHC, HEATR9, ZNF639, MBTD1, KMT2B, HELB, AP3B2, BLOC1S3, PKP2, IFT46, ZMYM2, SALL2, PCDH15, TOP2A, EHBP1, INTS3, C19orf33, ZFHX4, ARHGEF11, EGR1, MYT1L, JAZF1, DLGAP2, DOT1L, KLF16, ZNF205, MAPK8IP2, CCKBR, SOX8, USH2A, CREB3L2, NRG3, RPAP2, TP53AIP1, RP1L1, POLR1G, HYCC2, AOC2, KIAA1549, MEX3B, USF3, ALPK3, LTBP4, NBEA, DACT2, HERC2, AGER, PPARGC1B, PCBP2, NEK10, EI24, GREB1, SLC36A1, SCN3A, UBE2H, PDLIM5, ERF, TCF20, ZNF416, KIF3A, LYST, HEXIM2, NUDC, NR4A1, KCNG4, SALL1, NOC2L, F10, PFN1, CYLC2, FRA10AC1, AKNA, POU6F2, MON1A, RNF111, RFX8, CENPF, PALMD, ATXN7L2, EML4, ABCA2, FANCE, CTTNBP2NL, DOP1B, PARD6B, SLC6A12, ADAMTS9, MIDN, TJP3, SETD1A, P2RX2, HEATR3, OSER1, TTN, PSD4, CEP350, TKTL1, ANKRD36, TTC32, SAP30BP, DMXL2, COIL, UBN1, STIM2, VPS13B, ARID4A, ZNF527, L3MBTL3, FAM13A, CELF4, KIF3B, SEC24B, ZBTB46, DNER, THOC5, GIGYF1, KCNMA1, LMO7, SETD1B, NKTR, TRPV3, GABRQ, NOP2, PDXDC1, KIAA0232, OVOL1, NCBP1, TMEM120A, NUP133, ZNF7, ISY1, SSH2, KIAA1217, CCSAP, PCGF2, RAPH1, REPS1, GPATCH3, FAM193B, TNKS, SIRT1, CCDC38, TBC1D9B, MAST1, SLCO2A1, ZNF865, REM1, PTPA, EXO1, CERS4, PROCA1, USP40, RTN3, CHD8, MEX3A, FBXW7, LZTS2, PCDH20, SPTY2D1, AGRN, FRMD3, CARD11, SOX11, JCAD, CSRNP1, DVL2, EPB41L2, BRMS1, NPAT, OLIG1, WEE2, MUC17, WBP4, FOCAD, NKAPD1, AFF2, RC3H2, CNTLN, MUC12, PGR, PKD2, CYP4F2, IQSEC1, EVI5L, ANK2, GLYR1, ZRANB2, RAB11FIP1, ZC3H14, SUPT3H, ASXL2, TNIK, CLOCK, TNC, TSHZ3, FBLL1, GAS6, ATXN7, ROCK2, NCOR2, SH3PXD2B, CBX3, PPP1R26, MLLT1, ANKZF1, ZDHHC7, SDK1, SIRT2, AKAP12, ZC3H11B, AP5Z1, LENG8, SUPT5H
